Paper: PMC10861698
Source: Rummagene, which extracts columns of genes from supplementary tables. Genes are given as human symbols even where the study used another organism, and not in the table's order.

Column: 432_2024_5605_MOESM2_ESM.docx-0-m6A_genes
Genes (62): ADAM19, AFF4, ALKBH5, ASB2, BCL2, BRD4, CDCP1, CTNNB1, CXCR4, E2F1, EIF3A, ETS1, FOXM1, FSCN1, FTO, GATA3, HDGF, HIF1A, HNRNPA2B1, HNRNPC, IGF2BP1, IGF2BP2, IGF2BP3, IKBKB, ITGA6, KEAP1, LEF1, METTL14, METTL16, METTL3, MYB, MZF1, NANOG, NOTCH1, PDCD1, PHLPP2, PTEN, RBM15B, RBMX, RELA, SEC62, SOCS2, SOX2, SP1, SP2, SRF, SRSF11, SRSF3, SRSF6, TK1, TP53, UBE2C, USP7, VIRMA, WTAP, YTHDC1, YTHDC2, YTHDF1, YTHDF2, YTHDF3, ZC3H13, ZMYM1
